Paper: PMC8956742
Gene lists read by software from the paper's tables and supplementary files (Rummagene). Names were converted to human gene symbols, whatever the organism studied; row order is not kept.

Column: 41598_2022_Article_9205.nxml--Index
Caption: index factors, but it has similar rules in the first four principal components (Table **6**)  Principal component loading and scorePC1C1C2C3C4C5C6C7C8C9C10C11C12C13C14C15C16
Genes (10): PLAC8 C3 C5 C6 C4A C12orf57 C7 SUPT20H C2 C9
